Paper: PMC6054547
Gene lists read by software from the paper's tables and supplementary files (Rummagene). Names were converted to human gene symbols, whatever the organism studied; row order is not kept.

Column: v1.xml-Table_2-Name
Genes (10): ZDHHC13, ZDHHC17, ZDHHC2, ZDHHC20, ZDHHC21, ZDHHC3, ZDHHC4, ZDHHC5, ZDHHC8, ZDHHC9
